Source: Rummagene, which extracts columns of genes from supplementary tables. Genes are given as human symbols even where the study used another organism, and not in the table's order.

Genes (141): ABLIM1, ACP1, ACSL4, ACVRL1, AFF4, AGFG1, AHDC1, AKT1, ANXA9, APIP, ARL6IP4, ARNT2, AXL, BAIAP2, BEGAIN, BID, BIRC7, BMX, BRSK2, CAPRIN1, CAT, CCDC28A, CCNT1, CDC20B, CDK5, CDK7, CEP57, CHUK, CLCNKB, CLK2, CNOT8, CPTP, CREB3L2, CREM, CSNK2A1, CWF19L2, CXCL11, CXCL12, CYSTM1, DDX54, DHRS3, DIRAS1, DLX1, DRAM1, E2F6, E2F8, EBF1, EBF4, ERAS, EWSR1, FAM131C, FBXO7, FGFR3, FGFR4, GJB7, GSK3A, GSK3B, GTSF1, HOXC6, ID1, ING3, ITGA6, KCNN3, LATS1, LAYN, LMX1A, MAPK1IP1L, MARK2, MBNL3, MBOAT7, MEF2A, MEF2D, MUCL1, NECAP1, NECAP2, NEK6, NFYA, NSD2, NSRP1, NUDT21, ODF2, OR6B3, OTX2, PCYT2, PDCD10, PDGFB, PGR, PICALM, PIM1, PIMREG, PLK3, PMEPA1, PNKD, PNMA2, POGZ, POU2F1, PRKCD, PRRC1, PSIP1, PSRC1, PXDC1, RAB28, RASL10B, REEP4, RET, RIOK3, RIPK2, RNF138, SAMD4A, SCEL, SCYL1, SEC23IP, SEC24C, SECTM1, SIVA1, SLAIN1, SLAIN2, SLC39A1, SLX1B, SMAP1, SMTNL2, SNN, SOX7, SRSF1, SSBP2, SSBP3, STK24, SULF1, TAB1, TAB2, TAF6, TBXAS1, TEC, TLE3, TMA7, TRDMT1, TRIM40, TSSK2, TWF1, ZC3H10, ZNF19
Column: ja500451w_si_002.xls-Table_S1-Unnamed_1
Caption: ja500451w_si_002.xls

Genes (140): ABLIM1, ACSL4, AFF4, AGFG1, AHCYL1, AHDC1, AMOT, ANXA9, ARL6IP4, ARNT2, BAIAP2, BEGAIN, BHMT2, BID, BIK, BMX, CAMK1D, CAPRIN1, CAT, CCDC78, CCDC88C, CCNT1, CDK7, CEP43, CHGB, CHUK, CLCNKB, CLK2, CNOT7, COASY, CPTP, CREB3L2, CREM, CRTC2, CSNK1G2, CSNK2A1, CYSTM1, DIRAS1, DLX1, DMTN, DRAM1, DSTYK, E2F6, E2F8, ELF2, EMC8, EPM2AIP1, EPN1, ERBB2, EWSR1, FCHO1, FDFT1, FGFR3, HGS, HK1, ID1, IFRD2, ING3, IRS1, JAK1, KCNN3, KLF12, KLF4, KLF8, KYAT1, LIMD1, MAD2L1, MAPK9, MBOAT7, MDM4, MEF2A, MEF2D, MUCL1, NECAB3, NECAP1, NEDD9, NEK6, NFYA, NMNAT2, NR3C1, NSD2, NUAK1, NUDT21, OR6B3, PADI4, PATL1, PDCD10, PICALM, PIK3CG, PIM1, PIMREG, PLK3, PNKD, POGZ, POU2F1, PPP6R2, PRELP, PRKCD, PRR16, PRRC1, PRRC2B, PXDC1, RASL10B, RFX5, RIOK3, RNF7, RPSA, SART3, SAXO4, SCYL1, SEC24C, SETBP1, SIVA1, SLAIN1, SLAIN2, SLX1B, SMAP1, SMTNL2, SRPK1, SSBP3, STAC, STK24, SULF1, TAB2, TAF6, TBCC, TBXAS1, TIMM10, TLE3, TMA7, TNIP2, TRIM40, TRIM69, TSSC4, TSSK1B, TSSK2, TWF1, UBXN10, ZC3H10, ZNF346
Column: ja500451w_si_002.xls-Table_S2-Unnamed_1
Caption: ja500451w_si_002.xls

Genes (11): BAIAP2, DMTN, E2F8, HGS, MAPK1IP1L, MEF2A, MEF2D, NR3C1, OTX2, SSBP2, SSBP3
Column: ja500451w_si_002.xls-Table_S4-Validated_targets_of_Protein_Microarray
Caption: ja500451w_si_002.xls

Paper: PMC3988687
